Paper: PMC12765101
Source: Rummagene, which extracts columns of genes from supplementary tables. Genes are given as human symbols even where the study used another organism, and not in the table's order.

Column: mmc3.xlsx-Sheet1-Table_S8_Proteins_that_specifically_bind_USP30-AS1_were_identified_by_RNA_pull_down_mass_spectrometry
Genes (65): ABTB1, ACACB, ADGRA2, ARGLU1, BMAL2, CACNB2, CASR, CAVIN2, CCN1, COPB1, CWC25, DAGLB, DBT, DCP1A, DDX46, DNAJA1, ECE1, EIF6, GNAS, H1-0, H2BC18, HNRNPF, HNRNPU, HS3ST6, HSP90AA1, HSPA1A, HSPA5, HSPG2, IGLL1, INMT, INTU, KIAA1217, KRT6C, KRT75, LGALS1, LMAN2, LNPK, LUZP2, MAN2C1, MLEC, MRPL34, MTMR1, MYBBP1A, NGDN, NUMA1, PCCB, PFKL, PHB2, PIWIL4, PLXNA4, PNPLA2, PTPRS, RAB3C, RIC8A, RPL19, RPL31, RPL37A, RPS27L, SLC25A3, SNRPD2, TMED7, TMEM109, VWA3A, ZNF774, ZNF8
